Paper: PMC8164690
Source: Rummagene, which extracts columns of genes from supplementary tables. Genes are given as human symbols even where the study used another organism, and not in the table's order.

Column: 366_2021_Article_1409.nxml--Functions
Caption: are shown in Table 11. Simulation time for M-Modal utilizing CSMA appears in Table **12**  Simulation time for M-modal using CSMAF8F9F10F11F12F13
Genes (5): F10, F11, F12, F8, F9
